Gene lists read by software from the paper's tables and supplementary files (Rummagene). Names were converted to human gene symbols, whatever the organism studied; row order is not kept.

Genes (18): CACNB2, CASQ2, DSC2, DSG2, DSP, GPD1L, HCN4, JUP, KCNE3, PKP2, RANGRF, RYR2, SCN1B, SCN3B, SCN4B, SNTA1, TMEM43, TRDN
Column: main.nxml--Gene
Caption: addition, no other significant mutations in arrhythmia-related genes were observed in the two patients (**Table 1**)  List of arrhythmia-related genes analyzed in the panel sequencingKCNQ1 (LQT1)KCNH2 (LQT2)SCN5A (LQT3)AKAP9 (LQT11)CACNA1C (LQT8)CALM1 (LQT14)CAV3 (LQT9)KCNE1 (LQT5)KCNE2 (LQT5/6)KCNE3KCNJ2 (LQT7)KCNJ5 (LQT13)KCNJ8 (LQT8)ANK2 (LQT4)DSPDSG2DSC2SCN4BSNTA1CACNB2PKP2RANGRFTMEM43RYR2TRDNGPD1LSCN1BSCN3BHCN4CASQ2JUP

Paper: PMC9663530
